Gene lists read by software from the paper's tables and supplementary files (Rummagene). Names were converted to human gene symbols, whatever the organism studied; row order is not kept.

Genes (15): TNFRSF1B, CASP10, IFNG, JAK2, RIPK3, ZBP1, CASP8, GAPDH, IL2, TNFRSF1A, ACTB, RIPK1, JAK1, STAT1, TNF
Column: 41419_2021_4151_MOESM8_ESM.xlsx-Table_S3_RT-qPCR_primers-Gene_Symbol
Caption: (BIO-83005, Bioline) according to the manufacturer’s instructions. Primers were purchased from Eurofins Genomics (Table **S3**)  Supplementary Table S3

Genes (33): HIPK3, SBK1, CSNK2B, TNNI3K, ULK2, PRKX, CSNK2A1, CSNK1A1, NEK7, IKBKB, STK32B, GALK1, JAK1, MAPK11, LRRK1, LATS1, SYK, CAMK2A, PRKG2, MTOR, MET, TRIB3, MAP3K14, ERBB4, PRKCZ, JAK2, PRKAA2, DYRK1A, EGFR, KIT, SMG1, PDK1, CDK12
Column: 41419_2021_4151_MOESM6_ESM.xlsx-Table_S1_Top_hits_Kinome_RNAi-Gene_Symbol
Caption: protective candidate genes (Z-score >2.0 and p value < 0.05, Fig. 2C and Table **S1**)  Supplementary Table S1

Paper: PMC8459343
